Source: Rummagene, which extracts columns of genes from supplementary tables. Genes are given as human symbols even where the study used another organism, and not in the table's order.

Genes (1593): AAAS, AARS1, ABCB6, ABCC1, ABCC3, ABCC4, ABCD1, ABCD3, ABCE1, ABHD2, ABRAXAS1, ACBD3, ACBD5, ACLY, ACP1, ACSL1, ACSL3, ACSL4, ACTB, ACTL6A, ACTL8, ACTN1, ACTR2, ACTR3, ACY1, ADCY9, ADGRE1, ADGRE2, ADRM1, AFF1, AFF4, AFG2B, AGPAT2, AGPAT5, AHCTF1, AHCY, AHNAK, AHSA1, AIMP1, AKAP11, AKAP12, AKAP13, AKR1B1, ALCAM, ALDH3A2, ALDOA, ALDOC, ALG1, ALG8, AMACR, AMIGO2, AMOTL2, ANAPC1, ANAPC7, ANKRD1, ANKRD13A, ANKRD13B, ANKRD13D, ANO10, ANP32A, ANP32B, ANP32E, ANPEP, ANTXR1, ANTXR2, ANXA1, ANXA2, ANXA3, ANXA5, ANXA6, AP1B1, AP1G1, AP1M1, AP2B1, AP2M1, AP2S1, AP3B1, AP3S1, AP4B1, AP5B1, APEH, APEX2, API5, APMAP, APOL2, APPBP2, APRT, ARCN1, ARF3, ARF4, ARF6, ARHGAP1, ARIH1, ARL14EP, ARL15, ARL2, ARL6IP4, ARL6IP5, ARL8A, ARL8B, ARMC6, ARRB2, ASCC3, ASNS, ASPSCR1, ASXL2, ATF2, ATF7IP, ATG101, ATG12, ATL3, ATOX1, ATP10D, ATP13A3, ATP1A1, ATP1B3, ATP2A2, ATP2B1, ATP2B4, ATP5F1B, ATP5MK, ATP6AP2, ATP6V0A2, ATP6V0D1, ATP6V1A, ATP6V1F, ATP6V1H, ATP8B1, ATR, ATXN10, ATXN2L, ATXN3, AUP1, AURKB, AXL, AZIN1, B4GALT1, BAG2, BAG5, BAG6, BAIAP2L1, BANF1, BASP1, BAZ1A, BCAP31, BCAT1, BCORL1, BFAR, BIRC2, BIRC6, BNIP3L, BOP1, BPGM, BRAP, BRCC3, BRIP1, BRIX1, BSG, BTF3, BUB3, BZW1, BZW2, CAD, CALR, CANX, CAP1, CAPN1, CAPN2, CAPN5, CAPRIN1, CAPZA2, CAST, CAV1, CAVIN1, CAVIN2, CAVIN3, CBLB, CBX1, CBX3, CBX5, CBX6, CCAR1, CCDC14, CCDC47, CCDC50, CCDC71L, CCND1, CCNF, CCPG1, CCT2, CCT3, CCT4, CCT5, CCT6A, CCT7, CCT8, CD151, CD276, CD44, CD46, CD47, CD9, CDC123, CDC34, CDC37, CDC42, CDH2, CDIP1, CDIPT, CDK1, CDK17, CDK4, CDK9, CDKN1A, CENPF, CEP131, CEP20, CEP250, CERS2, CETN2, CFAP36, CFL1, CHD1, CHIC2, CHPF, CHRAC1, CHRNA9, CHTOP, CIB1, CIP2A, CKAP4, CKB, CLCN7, CLDN1, CLDN11, CLIC4, CLINT1, CLIP2, CLPTM1, CLPTM1L, CLTA, CLTC, CLUH, CMPK1, CNNM2, CNOT8, CNP, COA1, COL7A1, COMMD4, COMMD9, COPA, COPB1, COPE, COPG1, COPS6, COPZ1, COQ2, COX11, COX5B, COX7A2, COXFA4, CPNE1, CPNE3, CPNE8, CPS1, CPSF2, CPSF6, CPSF7, CPT1A, CRABP2, CREB1, CSDE1, CSE1L, CSNK1A1, CSNK2A1, CSTB, CSTF2, CTNNA1, CTNNB1, CTNND1, CTSD, CTTN, CUEDC2, CUL2, CUL3, CUL4B, CYB5A, CYB5B, CYB5R3, CYCS, CYFIP1, CYP1B1, CYP51A1, CYRIA, CYRIB, DAAM1, DAD1, DAG1, DAPK3, DBI, DCAKD, DCBLD2, DCTN2, DCTPP1, DCUN1D1, DDB1, DDI2, DDIT4, DDOST, DDX19A, DDX24, DDX39B, DDX3X, DDX5, DDX60, DDX60L, DES, DESI1, DESI2, DGKA, DHCR24, DHCR7, DHFR, DHRS4, DHRS7, DHRS9, DHX32, DHX40, DHX9, DIAPH1, DIAPH2, DIO2, DKC1, DLG1, DLST, DMD, DNAJA1, DNAJA4, DNAJB1, DNAJB2, DNAJB6, DNAJC7, DNM2, DNMT1, DOCK4, DPF2, DPM1, DPY19L1, DRAP1, DRG1, DSG2, DSP, DSTN, DUSP1, DUT, DYNC1H1, DYNLRB1, E2F6, EBNA1BP2, ECI2, ECPAS, ECSCR, ECT2, EEA1, EEF1A1, EEF1B2, EEF1D, EEF1E1, EEF1G, EEF2, EEF2K, EFHD2, EFTUD2, EGFR, EHD1, EHD4, EHMT1, EID1, EIF1, EIF1AX, EIF2S2, EIF2S3, EIF3A, EIF3B, EIF3E, EIF3F, EIF3G, EIF3J, EIF3M, EIF4A1, EIF4B, EIF4G1, EIF4H, EIF5A, EIF5B, EIF6, ELAVL1, ELOC, ELP2, ELP6, EMC1, EMC7, EMD, EML3, ENO1, ENSA, EPB41L2, EPHA2, EPHA7, EPN1, EPN2, EPS15, EPS15L1, ERBIN, ERGIC2, ERGIC3, ERH, ESAM, ESYT1, ETF1, ETFA, ETNK1, EVI2B, EWSR1, EXOC4, EZR, FADS1, FADS2, FADS3, FAF1, FAF2, FAM111B, FAM162A, FAM199X, FAM234A, FAM50A, FANCD2, FANCI, FAR1, FARSB, FAS, FASN, FASTKD2, FAT4, FAU, FBL, FBXO22, FBXO7, FBXW5, FDPS, FEM1A, FEN1, FIS1, FKBP4, FLII, FLNA, FLNB, FLOT2, FMNL3, FOCAD, FRMD8, FTSJ1, FTSJ3, FUBP1, FUNDC1, FXR1, FXYD5, G3BP1, G6PD, GAA, GADD45A, GAL, GANAB, GAPDH, GART, GBE1, GBF1, GCN1, GDI2, GEMIN5, GET3, GFM1, GFPT1, GFPT2, GGCX, GINM1, GINS1, GINS3, GIPC1, GJA1, GMFB, GMPPA, GNA11, GNA13, GNAI1, GNAI3, GNAS, GNB2, GNG12, GNPDA1, GOLGA7, GOLT1B, GOSR1, GPR108, GPRC5A, GRB2, GSTO1, GTF3C1, GYG1, GYS1, H1-0, H1-2, H1-3, H1-4, H1-5, H2AX, H2BC17, H2BC26, H2BC5, H3C4, H4C2, HACD3, HACL1, HARS1, HAT1, HBS1L, HDAC1, HDAC2, HDGF, HDGFL3, HDLBP, HEATR1, HECTD1, HECW2, HERC1, HERC2, HERC3, HERC4, HGS, HHIP, HIF1A, HINT1, HIVEP1, HIVEP2, HK1, HK2, HLA-A, HLA-B, HLA-C, HLA-E, HM13, HMG20B, HMGA1, HMGB1, HMGB2, HMGCR, HMGN1, HMGN2, HMGN5, HMOX1, HNRNPA1, HNRNPA2B1, HNRNPA3, HNRNPAB, HNRNPC, HNRNPD, HNRNPDL, HNRNPF, HNRNPH1, HNRNPK, HNRNPM, HNRNPR, HNRNPU, HNRNPUL2, HPRT1, HSD17B12, HSDL1, HSP90AA1, HSP90AB1, HSP90B1, HSPA4, HSPA5, HSPA6, HSPA8, HSPB1, HSPD1, HSPE1, HSPH1, HTATIP2, HTATSF1, HTRA2, HTT, HUWE1, ID1, IDE, IFIT2, IFITM3, IFT56, IGF2BP1, IGF2BP2, IGF2BP3, IK, IKBIP, IKBKG, IL13RA1, IL32, IL7R, ILF2, ILF3, ILK, IMPDH1, IMPDH2, INF2, INPPL1, INTS11, INTS12, INTS7, IPO11, IPO5, IQGAP1, IQGAP3, IREB2, ISG15, ISG20, ITCH, ITGA5, ITGA6, ITGAV, ITGB1, ITGB4, ITM2B, ITM2C, ITPRID2, ITPRIP, JAG1, JAK1, JAM3, JOSD1, KARS1, KCNK1, KCNK5, KCNN4, KCTD3, KDM1A, KEAP1, KHDRBS1, KHSRP, KIF11, KIF20A, KIF23, KIN, KIRREL1, KLHL13, KLHL9, KNTC1, KPNA2, KPNA3, KPNB1, KRAS, KRT18, KTN1, KYNU, LAMB1, LAMB3, LAMTOR1, LARP1, LARP4, LARS1, LAS1L, LASP1, LBR, LDHA, LDHB, LEO1, LGALS1, LGALS8, LIN7C, LMF2, LMNA, LMNB1, LMNB2, LPCAT1, LPCAT2, LRR1, LRRC59, LRSAM1, LTA4H, LUC7L3, MACF1, MACROH2A1, MACROH2A2, MAEA, MAFF, MAGEA1, MAGEA12, MAGEA6, MAGED1, MAGOHB, MAIP1, MAN2A1, MAP2K2, MAP3K14, MAPRE2, MARCHF6, MARS1, MAT2A, MATR3, MCAM, MCL1, MCM3, MCM4, MCM7, MCMBP, MDM2, MED10, MED23, MERTK, MEST, MET, MFN1, MFN2, MFSD1, MGA, MIB1, MIX23, MKI67, MKLN1, MLLT11, MOCOS, MORF4L1, MORF4L2, MOV10, MPDU1, MPP2, MPRIP, MPZL1, MRFAP1, MROH1, MRPL12, MRPL50, MRPS2, MRPS30, MRPS9, MSH6, MSMO1, MSN, MTA2, MTAP, MTCH1, MTCL2, MTDH, MTM1, MTX1, MVP, MYC, MYCT1, MYD88, MYH9, MYL6, MYO1B, MYO1E, MYO6, MYOF, MZT1, NAA15, NAA20, NAA50, NACA, NAE1, NAP1L1, NAP1L4, NARS1, NASP, NCAPD2, NCAPG, NCAPG2, NCDN, NCEH1, NCKAP1, NCLN, NCR3LG1, NDFIP1, NDUFA1, NDUFA8, NDUFA9, NDUFB10, NDUFB6, NDUFC2, NEDD4, NEDD4L, NEDD8, NF2, NFE2L1, NFKBIA, NFYC, NGLY1, NHERF1, NHERF2, NIBAN2, NOC2L, NOL11, NOL7, NOMO1, NONO, NOP56, NOTCH1, NPC1, NPEPL1, NPEPPS, NPLOC4, NPM1, NQO1, NRAS, NRP1, NSD2, NSFL1C, NSMCE4A, NUB1, NUCKS1, NUCLEOLIN, NUDT21, NUDT5, NUP107, NUP133, NUP153, NUP155, NUP160, NUP188, NUP205, NUP210, NUP37, NUP50, NUP54, NUP58, NUP85, NUP93, NUP98, NUS1, NUTF2, OASL, OAT, ODF2, OFD1, OGA, OGFR, OGT, OLA1, OPTN, ORC4, OS9, OSBPL10, OSGEP, OSMR, OSTM1, OTUB1, OTUD5, OTUD7B, OTULIN, P4HB, PABPC1, PABPC4, PACSIN3, PAICS, PALM2AKAP2, PAM, PAPPA, PAPSS2, PARP1, PARVA, PBK, PCBP1, PCDH1, PCGF5, PCID2, PCM1, PCNA, PCNX3, PCNX4, PDAP1, PDCD6IP, PDE3A, PDE8A, PDIA4, PDIA6, PDS5A, PECAM1, PEDS1, PEG10, PET100, PEX19, PEX3, PFDN1, PFDN2, PFDN6, PFKFB3, PFKM, PFN1, PGAM1, PGAP1, PGD, PGK1, PGRMC2, PHB1, PHB2, PHGDH, PHIP, PHPT1, PI4KA, PICALM, PIEZO1, PIGG, PIGK, PIGO, PIGU, PIGV, PIP5K1A, PITPNB, PKM, PKN2, PLA2G4A, PLAA, PLAAT4, PLCB4, PLCG1, PLCXD1, PLD2, PLD3, PLEC, PLEK2, PLEKHA1, PLEKHG4, PLOD2, PLPP3, PLS3, PLXND1, PMAIP1, PML, PMVK, PNMA1, PNMA2, PNP, PNPLA2, PODXL, PODXL2, POLD1, POLD2, POLE3, POLR1A, POLR2A, POLR2B, POLR2G, POLR2H, POLR3A, PPIA, PPIB, PPID, PPIL4, PPM1G, PPP1CA, PPP1CB, PPP1CC, PPP1R7, PPP2CA, PPP2CB, PPP2R1A, PPP2R5C, PPP3CA, PPP3R1, PPP6C, PRAF2, PRAME, PRDX1, PRDX2, PRDX5, PRDX6, PRKAG1, PRKAR1A, PRKCH, PRKDC, PRMT1, PRMT5, PRPF19, PRPF8, PRPSAP1, PRSS21, PSAP, PSAT1, PSIP1, PSMA1, PSMA2, PSMA3, PSMA4, PSMA5, PSMA6, PSMA7, PSMB1, PSMB2, PSMB3, PSMB4, PSMB6, PSMB7, PSMC1, PSMC2, PSMC3, PSMC4, PSMC5, PSMC6, PSMD1, PSMD10, PSMD11, PSMD12, PSMD14, PSMD2, PSMD4, PSMD6, PSMD7, PSMD8, PSME1, PSME2, PSME3, PSTPIP2, PTAR1, PTBP1, PTCHD4, PTGES3, PTGS2, PTMA, PTMS, PTOV1, PTPN23, PTPRF, PTPRJ, PTRH2, PTTG1IP, PUF60, PYGB, PYGL, PYROXD1, QKI, QNG1, QSOX1, R3HCC1L, RAB10, RAB11B, RAB11FIP5, RAB1A, RAB1B, RAB22A, RAB2A, RAB3B, RAB3GAP2, RAB7A, RAB8A, RABAC1, RABEP2, RABGEF1, RABGGTB, RAC2, RAC3, RACGAP1, RACK1, RAD23A, RAD23B, RALA, RALB, RALY, RAN, RANBP2, RAP1B, RAP2A, RAP2B, RARS1, RBBP4, RBBP7, RBCK1, RBM39, RBMX, RCC2, RDH11, RDX, REEP4, REEP5, RER1, RERE, REXO2, RFT1, RGPD3, RHOBTB3, RHOJ, RICTOR, RIN2, RINT1, RNASEH2A, RNF114, RNF145, RNF170, RNF216, RNF220, RNF25, RNH1, RPL10, RPL10A, RPL11, RPL12, RPL13A, RPL14, RPL15, RPL18, RPL19, RPL23, RPL23A, RPL24, RPL26, RPL27, RPL27A, RPL28, RPL29, RPL3, RPL30, RPL34, RPL35, RPL35A, RPL38, RPL4, RPL5, RPL6, RPL7, RPL7A, RPL8, RPLP0, RPLP1, RPLP2, RPN1, RPN2, RPS10, RPS11, RPS12, RPS13, RPS15, RPS15A, RPS16, RPS18, RPS19, RPS2, RPS20, RPS21, RPS23, RPS25, RPS26, RPS27, RPS27A, RPS27L, RPS3, RPS3A, RPS4X, RPS5, RPS6, RPS7, RPS8, RPS9, RRAGA, RRAS2, RRBP1, RRM1, RRM2, RSL24D1, RSPRY1, RTRAF, RUVBL2, RWDD1, RXRB, S100A10, S100A11, S100A13, S100A2, S100A4, S100A6, SAAL1, SACK1D, SAE1, SAMM50, SAP18, SAR1A, SARAF, SARNP, SCAF11, SCAMP1, SCAMP3, SCAMP4, SCAND1, SCARB1, SCCPDH, SCD, SCD5, SDC4, SDCBP, SDF4, SDHAF2, SDSL, SEC11A, SEC14L1, SEC22B, SEC23IP, SEC24A, SEC24C, SEC31A, SEC61A1, SEC63, SELENOS, SEPTIN11, SEPTIN2, SEPTIN7, SEPTIN9, SERBP1, SERINC1, SERPINB6, SERPINE1, SET, SETX, SF1, SF3A1, SF3B1, SF3B2, SF3B3, SF3B6, SFPQ, SGMS2, SGPL1, SGTA, SH3BGRL3, SH3BP5, SH3GLB1, SH3GLB2, SHCBP1, SIK2, SIRT1, SKP1, SLC12A2, SLC12A7, SLC12A9, SLC16A1, SLC16A3, SLC16A7, SLC19A1, SLC1A3, SLC1A4, SLC1A5, SLC20A1, SLC25A3, SLC25A4, SLC25A5, SLC25A6, SLC26A2, SLC27A2, SLC29A1, SLC29A2, SLC2A1, SLC2A3, SLC30A1, SLC33A1, SLC35A2, SLC35B2, SLC35F2, SLC35H1, SLC38A1, SLC38A2, SLC38A5, SLC39A10, SLC39A14, SLC3A2, SLC43A3, SLC44A1, SLC4A2, SLC52A2, SLC5A3, SLC5A6, SLC67A1, SLC6A15, SLC6A6, SLC6A8, SLC7A11, SLC7A2, SLC7A5, SLC9B2, SLCO4A1, SLK, SMAGP, SMARCA4, SMC1A, SMC3, SMC4, SMIM14, SMPD4, SMTN, SNAP23, SNAPC1, SNRNP200, SNRNP70, SNRPB2, SNX5, SNX6, SOD1, SPAG5, SPART, SPATS2L, SPCS3, SPECC1, SPG11, SPRTN, SPTBN1, SQLE, SQSTM1, SREBF1, SRM, SRP14, SRP54, SRP68, SRP9, SRPRB, SRRT, SRSF1, SRSF2, SRSF9, SSB, SSR1, SSR3, SSR4, ST13, STAM, STAM2, STAT1, STEAP1, STEAP2, STEAP3, STIP1, STK10, STK26, STMN1, STOM, STT3A, STT3B, STX18, STX4, STX5, STXBP3, SUGT1, SUMO1, SUMO2, SUMO3, SUPT16H, SUPT4H1, SUPT6H, SYMPK, SYNCRIP, SYNPO, SYPL1, SYS1, TACSTD2, TAF15, TAF6L, TALDO1, TARS1, TAX1BP1, TBCB, TBCD, TCAF1, TCEAL4, TCEAL9, TCP1, TDP2, TECR, TELO2, TFG, TFRC, TGFBR1, TGM2, THADA, THBS1, THOC3, TIE1, TIMM50, TIMM8B, TK1, TKT, TM9SF4, TMBIM6, TMCO1, TMED10, TMED5, TMEM165, TMEM184C, TMEM230, TMEM237, TMEM39A, TMEM41B, TMEM43, TMEM59, TMEM94, TMPO, TMSB10, TMSB4X, TMTC3, TMUB1, TMX2, TMX4, TNFRSF10B, TNFRSF12A, TNFRSF1A, TNK2, TNKS, TNKS2, TNPO3, TOLLIP, TOM1, TOM1L1, TOM1L2, TOMM20, TOMM34, TOMM70, TOP1, TOP2A, TOP2B, TOPORS, TOR3A, TOR4A, TP53, TPCN1, TPD52, TPD52L2, TPI1, TPM1, TPM3, TPM4, TPR, TRA2B, TRAF3, TRAF7, TRAPPC3, TRAPPC4, TRIM16, TRIM22, TRIM25, TRIM28, TRIM32, TRIM44, TRIM47, TRIM5, TRIP12, TRIP13, TRMT11, TRMT112, TRPC4AP, TSC2, TSC22D1, TSPYL1, TSPYL2, TTC21B, TTC7A, TUBA1B, TUBA4A, TUBB, TUBB4B, TUFM, TXN, TXNDC17, TXNIP, TXNL1, TXNRD1, TYMS, U2AF2, U2SURP, UACA, UAP1, UBA1, UBA52, UBA6, UBAC1, UBAP1, UBAP2L, UBASH3B, UBE2A, UBE2B, UBE2C, UBE2D2, UBE2D3, UBE2G1, UBE2H, UBE2I, UBE2J2, UBE2K, UBE2L3, UBE2N, UBE2O, UBE2R2, UBE2S, UBE2T, UBE3A, UBE3C, UBE4A, UBE4B, UBFD1, UBIAD1, UBL4A, UBL7, UBQLN1, UBQLN2, UBR2, UBR4, UBR5, UBTD1, UBXN1, UBXN7, UCHL1, UCHL5, UCK2, UFD1, UHRF1, UIMC1, UNC45A, UPF1, UQCRC2, URB2, USP10, USP11, USP13, USP14, USP19, USP22, USP24, USP25, USP28, USP4, USP48, USP5, USP7, USP9X, UTP15, UTP4, UXT, VAC14, VAMP3, VAMP7, VAMP8, VANGL1, VAPB, VASN, VAT1, VCL, VCP, VDAC1, VDAC2, VDAC3, VIM, VPS45, VPS51, VTI1B, WDR1, WDR12, WDR33, WDR44, WDR6, WDR75, WLS, WRNIP1, WSB1, XPC, XPO1, XPO5, XRCC5, XRCC6, XRN1, XRN2, YBX1, YBX3, YWHAB, YWHAE, YWHAQ, YWHAZ, ZC3H15, ZDHHC2, ZER1, ZFYVE16, ZMIZ1, ZMPSTE24, ZMYM3, ZNF451, ZNF622, ZPR1, ZSWIM6, ZUP1, ZWINT, ZZEF1
Column: 41418_2024_1398_MOESM3_ESM.xlsx-WT_vs_KO_Ubiquitome-PG_Genes

Genes (1358): AAAS, AARS1, AASDHPPT, ABCC1, ABCC3, ABCC4, ABCE1, ABHD2, ABRAXAS1, ACBD3, ACLY, ACP1, ACSL1, ACSL3, ACSL4, ACTB, ACTL6A, ACTN1, ACTN4, ACTR2, ACTR3, ADGRE1, ADRM1, AFF1, AFF4, AGPAT2, AGPAT5, AHCTF1, AHCY, AHNAK, AHSA1, AIMP1, AKAP12, AKR1B1, ALCAM, ALDOA, ALDOC, ALG1, ALG8, AMIGO2, AMOTL2, ANAPC7, ANKRD1, ANKRD13A, ANKRD13D, ANO10, ANO6, ANP32A, ANP32B, ANP32E, ANPEP, ANTXR1, ANTXR2, ANXA1, ANXA2, ANXA3, ANXA5, ANXA6, AP1B1, AP1G1, AP1M1, AP2B1, AP2M1, AP2S1, AP3S1, APEX2, API5, APMAP, APOL2, APPBP2, APRT, ARCN1, ARF3, ARF4, ARF6, ARHGAP1, ARL14EP, ARL15, ARL2, ARL6IP4, ARL6IP5, ARL8A, ARL8B, ARMC6, ASCC3, ASNS, ASXL2, ATF2, ATG101, ATG12, ATL3, ATOX1, ATP10D, ATP1A1, ATP1B3, ATP2A2, ATP2B1, ATP2B4, ATP5F1B, ATP5MK, ATP6AP2, ATP6V0A2, ATP6V0D1, ATP6V1A, ATP6V1F, ATP6V1H, ATP8B1, ATXN10, ATXN2L, ATXN3, AUP1, AURKB, AXL, BAG2, BAG5, BAG6, BANF1, BASP1, BAZ1A, BCAP31, BCAT1, BCORL1, BIRC2, BIRC6, BNIP3L, BOP1, BPGM, BRAP, BRCC3, BRIP1, BSG, BTF3, BUB3, BZW1, BZW2, CAD, CALR, CANX, CAP1, CAPN1, CAPN2, CAPN5, CAPZA2, CAST, CAV1, CAVIN1, CAVIN2, CAVIN3, CBX1, CBX3, CBX5, CBX6, CCAR1, CCDC14, CCDC47, CCDC50, CCDC71L, CCND1, CCPG1, CCT2, CCT3, CCT4, CCT5, CCT6A, CCT7, CCT8, CD151, CD276, CD44, CD46, CD47, CD63, CD9, CDC123, CDC34, CDC37, CDC42, CDH2, CDIP1, CDIPT, CDK1, CDK17, CDK9, CDKN1A, CEP131, CEP250, CETN2, CFAP36, CFL1, CHIC2, CHPF2, CHRAC1, CHTOP, CIB1, CIP2A, CKAP4, CLDN1, CLDN11, CLIC4, CLINT1, CLIP2, CLPTM1, CLTA, CLTC, CLUH, CMPK1, CNNM2, CNP, COA1, COMMD4, COMMD9, COPA, COPB1, COPE, COPG1, COPS6, COPZ1, CPNE1, CPNE3, CPNE8, CPSF2, CPSF6, CPSF7, CPT1A, CREB1, CSDE1, CSE1L, CSNK1A1, CSNK2A1, CSTB, CSTF2, CTNNA1, CTNNB1, CTNND1, CTSD, CUEDC2, CUL2, CUL3, CUL4B, CYB5A, CYB5B, CYB5R3, CYFIP1, CYP51A1, CYRIB, DAD1, DAG1, DAGLB, DBI, DCBLD2, DCTN2, DCTPP1, DCUN1D1, DDB1, DDI2, DDOST, DDX24, DDX39B, DDX3X, DDX5, DDX60L, DES, DESI1, DESI2, DGKA, DHCR24, DHFR, DHRS4, DHRS7, DHRS9, DHX32, DHX40, DHX9, DIAPH1, DKC1, DLG1, DNAJA1, DNAJA4, DNAJB1, DNAJB2, DNAJB6, DNAJC7, DNM2, DNMT1, DOCK4, DPF2, DPM1, DRAP1, DRG1, DSTN, DUSP1, DUT, DYNC1H1, DYNLRB1, EBNA1BP2, ECI2, ECSCR, EEA1, EEF1A1, EEF1B2, EEF1D, EEF1G, EEF2, EEF2K, EFHD2, EFTUD2, EGFR, EHD1, EHD4, EHMT1, EI24, EID1, EIF1, EIF1AX, EIF2S2, EIF2S3, EIF3A, EIF3E, EIF3F, EIF3G, EIF3M, EIF4A1, EIF4B, EIF4H, EIF5A, EIF5B, EIF6, ELAVL1, ELP2, ELP6, EMC1, EMC7, EMD, EML3, ENO1, EPB41L2, EPHA2, EPN1, EPN2, EPS15, EPS15L1, ERBIN, ERGIC2, ERGIC3, ERH, ESAM, ESYT1, ETF1, ETFA, ETNK1, EVI2B, EWSR1, EXOC4, EZR, FADS1, FADS2, FADS3, FAF1, FAF2, FAM111B, FAM162A, FAM199X, FAM234A, FANCD2, FANCI, FARSB, FAS, FASN, FASTKD2, FAT4, FAU, FBL, FBXO22, FBXO7, FBXW5, FDPS, FEN1, FIS1, FKBP4, FLII, FLNA, FLNB, FLOT2, FMNL3, FOCAD, FRMD6, FUBP1, FUNDC1, FXR1, G3BP1, G6PD, GAA, GANAB, GAPDH, GBE1, GBF1, GDI2, GET3, GFPT1, GFPT2, GGCX, GINM1, GINS1, GIPC1, GJA1, GLE1, GMFB, GMPPA, GNA11, GNA13, GNAI1, GNAI3, GNAS, GNB2, GNG12, GOLGA7, GOLT1B, GOSR1, GPR108, GPRC5A, GRB2, GSTO1, GYG1, GYS1, H1-0, H1-2, H1-3, H1-4, H1-5, H2AX, H2BC17, H2BC26, H2BC5, H3C4, H4C2, HACD3, HACL1, HARS1, HAT1, HBS1L, HDAC1, HDAC2, HDGF, HDGFL3, HEATR1, HECTD1, HECW2, HERC2, HERC4, HGS, HHIP, HIF1A, HINT1, HIVEP1, HK1, HK2, HLA-E, HM13, HMGA1, HMGB1, HMGB2, HMGCR, HMGN1, HMGN2, HMOX1, HNRNPA1, HNRNPA2B1, HNRNPA3, HNRNPAB, HNRNPC, HNRNPD, HNRNPDL, HNRNPF, HNRNPH1, HNRNPK, HNRNPM, HNRNPR, HNRNPU, HNRNPUL2, HSD17B12, HSDL1, HSP90AA1, HSP90AB1, HSP90B1, HSPA4, HSPA5, HSPA6, HSPA8, HSPB1, HSPD1, HSPE1, HSPH1, HTATIP2, HTATSF1, HTRA2, HUWE1, IARS1, ID1, IDE, IFITM3, IGF2BP1, IGF2BP2, IGF2BP3, IK, IKBIP, IKBKG, IL13RA1, IL7R, ILF2, ILF3, IMPDH1, IMPDH2, INTS7, IPO11, IQGAP1, IQGAP3, ISG15, ISG20, ITCH, ITGA2, ITGA5, ITGA6, ITGB1, ITGB3, ITGB4, ITM2B, ITM2C, ITPRID2, ITPRIP, JAG1, JAK1, JAM3, JOSD1, KCTD3, KDM1A, KEAP1, KHDRBS1, KHSRP, KIF20A, KIF23, KIN, KIRREL1, KNTC1, KPNA2, KPNA3, KPNB1, KRAS, KRT18, KTN1, LAMB1, LAMB3, LAMTOR1, LARP1, LARS1, LASP1, LBR, LDHA, LDHB, LEMD3, LEO1, LGALS1, LGALS8, LIN7C, LMF2, LMNA, LMNB1, LMNB2, LPCAT1, LPCAT2, LRR1, LRRC59, LRSAM1, LTA4H, MACF1, MACROH2A1, MACROH2A2, MAEA, MAFF, MAGEA1, MAGEA12, MAGEA6, MAGED1, MAGOHB, MAP2K2, MAPRE2, MAT2A, MATR3, MCAM, MCL1, MCM3, MCM4, MCM7, MCMBP, MDM2, MERTK, MET, MFN1, MFN2, MFSD1, MGA, MIB1, MIX23, MKI67, MLLT11, MORF4L1, MORF4L2, MOV10, MPDU1, MPP2, MPRIP, MPZL1, MRFAP1, MRPL50, MRPS9, MSH6, MSMO1, MSN, MTA2, MTAP, MTCL2, MTDH, MTM1, MTX1, MVP, MYCT1, MYD88, MYH9, MYL6, MYO1B, MYO1D, MYO1E, MYO6, MYOF, NAA15, NAA20, NAA50, NACA, NAE1, NAP1L1, NAP1L4, NARS1, NASP, NCAPD2, NCAPG, NCAPG2, NCDN, NCEH1, NCKAP1, NDFIP1, NDUFA8, NEDD4, NEDD4L, NEDD8, NF2, NFE2L1, NFYC, NGLY1, NHERF1, NHERF2, NIBAN2, NOC2L, NOL11, NOL7, NONO, NOP56, NOTCH1, NPC1, NPEPL1, NPLOC4, NPM1, NQO1, NRAS, NRP1, NSD2, NSFL1C, NSMCE4A, NUB1, NUCKS1, NUCLEOLIN, NUDT21, NUDT5, NUP107, NUP133, NUP153, NUP155, NUP160, NUP188, NUP205, NUP37, NUP50, NUP58, NUP85, NUP93, NUP98, NUTF2, OAT, ODF2, OGA, OGFR, OGT, OLA1, OPTN, ORC4, OS9, OSBPL10, OSTM1, OTUB1, OTUD5, OTUD7B, OTULIN, P4HB, PABPC1, PABPC4, PAICS, PALM2AKAP2, PAPPA, PAPSS2, PARP1, PARVA, PBK, PCBP1, PCDH1, PCM1, PCNA, PDAP1, PDCD6IP, PDE8A, PDIA4, PDIA6, PDS5A, PECAM1, PEDS1, PEG10, PET100, PEX19, PEX3, PFDN1, PFDN2, PFDN6, PFKFB3, PFN1, PGAM1, PGD, PGK1, PGRMC2, PHB1, PHGDH, PHIP, PI4KA, PICALM, PIEZO1, PIGG, PIGK, PIGU, PIGV, PIP5K1A, PITPNB, PKM, PLAA, PLCB4, PLCG1, PLCXD1, PLD2, PLD3, PLEC, PLEK2, PLEKHA1, PLEKHG4, PLOD2, PLPP3, PLS3, PLXND1, PMAIP1, PML, PMPCA, PNMA1, PNMA2, PNP, PNPLA2, PODXL, POLD1, POLE3, POLR2A, POLR2B, POLR3A, PPIA, PPIB, PPID, PPIL4, PPM1G, PPP1CA, PPP1CB, PPP1CC, PPP2CA, PPP2CB, PPP2R1A, PPP2R5C, PPP3CA, PPP6C, PRAF2, PRAME, PRDX1, PRDX2, PRDX5, PRDX6, PRKAG1, PRKAR1A, PRKCH, PRKDC, PRMT1, PRMT5, PRPF19, PRPF8, PRPSAP1, PSAP, PSAT1, PSIP1, PSMA1, PSMA2, PSMA3, PSMA4, PSMA5, PSMA6, PSMA7, PSMB2, PSMB3, PSMB4, PSMB6, PSMB7, PSMC1, PSMC2, PSMC3, PSMC4, PSMC5, PSMC6, PSMD1, PSMD10, PSMD14, PSMD2, PSMD4, PSMD7, PSMD8, PSME1, PSME2, PSME3, PSTPIP2, PTAR1, PTBP1, PTGES3, PTMA, PTMS, PTOV1, PTPN23, PTPRF, PTRH2, PTTG1IP, PYGB, PYGL, PYROXD1, QKI, QSOX1, RAB10, RAB11B, RAB11FIP5, RAB1A, RAB1B, RAB22A, RAB2A, RAB3B, RAB3GAP2, RAB7A, RAB8A, RABAC1, RABEP2, RABGEF1, RABGGTB, RAC2, RAC3, RACGAP1, RACK1, RAD23A, RAD23B, RALA, RALB, RALY, RAN, RAP1B, RAP2A, RAP2B, RARS1, RBBP4, RBBP7, RBCK1, RBM39, RCC2, RDH11, RDX, REEP4, REEP5, RELN, RER1, REXO2, RFT1, RHOJ, RIN2, RINT1, RNF114, RNF170, RNF216, RNF220, RNF25, RNH1, RPL10, RPL10A, RPL11, RPL12, RPL13A, RPL14, RPL15, RPL18, RPL19, RPL23, RPL23A, RPL24, RPL26, RPL27, RPL28, RPL29, RPL3, RPL30, RPL34, RPL35, RPL35A, RPL38, RPL4, RPL5, RPL6, RPL7, RPL7A, RPL8, RPLP0, RPLP1, RPLP2, RPN1, RPN2, RPS10, RPS11, RPS12, RPS13, RPS15, RPS15A, RPS16, RPS18, RPS19, RPS2, RPS20, RPS21, RPS23, RPS25, RPS26, RPS27, RPS27A, RPS27L, RPS3, RPS3A, RPS4X, RPS5, RPS6, RPS7, RPS8, RPS9, RRAGA, RRAS2, RRM1, RRM2, RSL24D1, RSPRY1, RTN3, RTRAF, RUVBL2, RWDD1, RXRB, S100A10, S100A11, S100A13, S100A6, SAAL1, SACK1D, SAE1, SAP18, SAR1A, SARNP, SCAF11, SCAMP1, SCAMP3, SCAMP4, SCAND1, SCARB1, SCCPDH, SCD, SCD5, SDC1, SDC4, SDCBP, SDF4, SDSL, SEC11A, SEC14L1, SEC22B, SEC23IP, SEC24C, SEC31A, SEC61A1, SEC63, SELENOS, SEPTIN2, SEPTIN7, SERBP1, SERINC1, SERPINE1, SET, SF1, SF3A1, SF3B1, SF3B2, SF3B3, SF3B6, SFPQ, SGMS2, SGPL1, SGTA, SH3BGRL3, SH3GLB1, SH3GLB2, SKP1, SLC12A2, SLC12A7, SLC12A9, SLC16A1, SLC16A3, SLC16A7, SLC19A1, SLC1A4, SLC1A5, SLC20A1, SLC25A4, SLC25A5, SLC25A6, SLC26A2, SLC29A1, SLC2A1, SLC2A3, SLC30A1, SLC33A1, SLC35A2, SLC35B2, SLC35F2, SLC35H1, SLC38A1, SLC38A2, SLC39A10, SLC39A14, SLC3A2, SLC43A3, SLC44A1, SLC4A2, SLC52A2, SLC5A3, SLC5A6, SLC6A15, SLC6A6, SLC7A11, SLC7A2, SLC7A5, SLC9B2, SLCO4A1, SLK, SMAGP, SMARCA4, SMC1A, SMC3, SMC4, SMIM14, SMPD4, SMTN, SNAP23, SNAPC1, SNRNP200, SNRNP70, SNRPB2, SNRPD1, SNX5, SNX6, SOD1, SPAG5, SPART, SPATS2L, SPCS3, SPECC1, SPRTN, SPTBN1, SQLE, SQSTM1, SREBF1, SRM, SRP14, SRP54, SRP68, SRP9, SRPRB, SRRT, SRSF1, SRSF2, SRSF9, SSB, SSR1, SSR3, SSR4, ST13, STAM, STAM2, STAT1, STEAP1, STEAP2, STEAP3, STIP1, STK26, STMN1, STOM, STT3A, STT3B, STX18, STX4, STXBP3, SUGT1, SUMO1, SUMO2, SUMO3, SUPT16H, SUPT4H1, SUPT6H, SYNCRIP, SYNPO, SYS1, TACSTD2, TAF15, TAF6L, TALDO1, TARS1, TAX1BP1, TBC1D2, TBCB, TBCD, TCAF1, TCEAL4, TCEAL9, TCP1, TDP2, TECR, TELO2, TFG, TFRC, TGFBR1, TGM2, THBS1, THOC3, TIE1, TIMM8B, TK1, TKT, TMBIM6, TMCO1, TMED10, TMED5, TMEM165, TMEM184C, TMEM230, TMEM237, TMEM39A, TMEM43, TMEM59, TMPO, TMSB10, TMSB4X, TMTC3, TMUB1, TMX2, TMX4, TNFRSF10B, TNFRSF12A, TNFRSF1A, TNK2, TNKS, TNKS2, TOLLIP, TOM1, TOM1L1, TOM1L2, TOMM20, TOMM34, TOMM70, TOP1, TOP2B, TOPORS, TOR4A, TP53, TPCN1, TPD52, TPD52L2, TPI1, TPM1, TPM3, TPM4, TPR, TRA2B, TRAF7, TRAPPC3, TRAPPC4, TRIM16, TRIM22, TRIM25, TRIM28, TRIM32, TRIM44, TRIM47, TRIM5, TRIP12, TRMT112, TRPC4AP, TSC22D1, TSPYL1, TSPYL2, TTC21B, TUBA1B, TUBA4A, TUBB, TUBB4B, TUFM, TXN, TXNDC17, TXNL1, TXNRD1, TYMS, U2AF2, U2SURP, UACA, UAP1, UBA1, UBA52, UBA6, UBAC1, UBAP1, UBAP2L, UBASH3B, UBE2A, UBE2B, UBE2C, UBE2D2, UBE2D3, UBE2G1, UBE2H, UBE2I, UBE2K, UBE2L3, UBE2N, UBE2O, UBE2R2, UBE2S, UBE2T, UBE3A, UBE3C, UBE4A, UBE4B, UBFD1, UBIAD1, UBL4A, UBL5, UBL7, UBQLN1, UBQLN2, UBR2, UBR4, UBR5, UBTD1, UBXN1, UBXN7, UCHL1, UCHL5, UCK2, UFD1, UHRF1, UIMC1, UNC13D, UNC45A, UPF1, USP11, USP13, USP14, USP19, USP22, USP24, USP25, USP28, USP4, USP5, USP7, USP9X, UTP15, UTP4, UXT, VAC14, VAMP3, VAMP7, VAPB, VAT1, VCL, VCP, VDAC1, VDAC2, VDAC3, VIM, VPS45, VTI1B, WDR1, WDR12, WDR33, WDR44, WDR6, WLS, WRNIP1, WSB1, XPC, XPO1, XPO5, XRCC5, XRCC6, XRN2, YBX1, YBX3, YWHAB, YWHAE, YWHAQ, YWHAZ, ZBTB33, ZC3H15, ZDHHC2, ZER1, ZFAND2A, ZFYVE16, ZMPSTE24, ZMYM3, ZNF407, ZNF451, ZNF622, ZPR1, ZSWIM6, ZWINT, ZZEF1
Column: 41418_2024_1398_MOESM3_ESM.xlsx-WT_DMSO_vs_RSL3_Ubiquitome-PG_Genes

Paper: PMC11893739 (part 1 of 2)
